Gene lists read by software from the paper's tables and supplementary files (Rummagene). Names were converted to human gene symbols, whatever the organism studied; row order is not kept.

Genes (12): IL4R CXCR5 FAS CD86 CCR7 IL21R CD80 TNFRSF13B CD180 CD38 CD19 CD27
Column: icb201743x1.docx-2-Antibody
Caption: Click here for additional data file

Genes (148): ITGB7 CCR9 FAS IL21 TLR2 CD86 IL7 TBK1 IL26 XCR1 IL17D TRAF5 TLR9 GAB1 CXCR4 IL9R IL23A CXCL8 IRAK2 TRAF2 LYN TLR8 IL4R GAB2 IL10 CXCR3 FCER2 TANK CCR5 RORA IL13 CD22 CXCR1 IL10RA IL2RA CDC42 IL15RA IL7R IL13RA1 TNF IL17RB RAC1 TLR5 IL3 IL5RA TGFBR2 CCR8 SOX5 RARA IL15 CCR10 RUNX3 CXCR2 IL1B IL16 IL22 CXCR5 GRB2 IL21R CD38 IL4 IL27 IL11RA IRAK4 RUNX1 PDCD1 IL1R1 TRAF6 TLR7 IL20 IL33 KLF4 IL32 IL18 CD19 IL17B IL17F IL12RB2 IL10RB TLR10 CD80 IL12RB1 IL2RB CD5 IL3RA TLR1 SYK CD72 BCL10 IL23R IL2RG CX3CR1 TGFBR1 IL11 CD79A TLR4 CCR6 CCR7 IL2 BLNK CD180 TLR6 IL17RC MYD88 CARD11 RUNX2 LAIR1 IL25 TIRAP KLF9 SPIB CCR4 SIGLEC10 IL24 CD40 IL5 IL34 TRAF1 IL17RA IL22RA1 KLF2 NOTCH2 IL19 TNFAIP3 CD27 CCR1 CXCR6 MALT1 IL6 IRF4 PAX5 IL6R IL9 CCR3 IL17A CD58 IFNL1 IL1R2 TRAF3 IRAK1 PTEN CD79B FOXO1 CD81 RIPK1 BTK CCR2 TLR3
Column: icb201743x1.docx-3-SUPPLEMENTAL_TABLE_S4_Expression_levels_of_selected_genes_in_naive_and_memory-B-cell_subsets_1
Caption: Click here for additional data file

Paper: PMC5636940
